Paper: PMC7562944
Gene lists read by software from the paper's tables and supplementary files (Rummagene). Names were converted to human gene symbols, whatever the organism studied; row order is not kept.

Column: mmc3.xlsx-Tabelle1-Name
Caption: See also Figure S1, Table S1, S2, **S5**  Table S5. Primers for In Vitro Synthesis, dPCR, NGS, qRT-PCR, Sanger Sequencing, and Sequences of Single-Strand Oligodeoxynucleotides, Related to Figures 1-6All primer sequences used for in vitro synthesis, dPCR, NGS, Sanger sequencing, and qRT-PCR of pluripotency and cardiomyocyte subtype marker genes are listed here. In addition, the sequences of single-stranded oligodeoxynucleotides that were transfected together with Cas9 RNP/gRNA complexes to serve as a repair template are given
Genes (49): SAMD4A SOX7 PDX1 SYNDIG1 TEF NR2F2 IRX4 TPRN NCAM1 LANCL2 TBX18 RAB10 PLCH2 KRT14 TRIM71 ABCF1 WNT3 SOX17 CDH5 MYL7 TH UPK2 SOX2 TNNT2 POLR1A FCN2 KCNMA1 MYL3 GABRR2 LINGO4 CPSF2 SHOX2 ING5 CRIPTO SUN5 TSHZ3 PAX6 MYL2 KRT16 DES NANOG GATA6 AFP HAND1 PECAM1 TBX3 ACTA2 SLN TMEM121
